Paper: PMC6893061
Source: Rummagene, which extracts columns of genes from supplementary tables. Genes are given as human symbols even where the study used another organism, and not in the table's order.

Column: main.nxml--Gene_Symbol
Caption: expression with supervised analysis. We found 79 genes differentially expressed in the two groups (**Table 5**)  Gene differentially expressed in cases with higher (75° percentile) vs. lower (25° percentile) IFI16 gene expression (T-test, p < 0.05; fold change >2)ANP32EBUB1CBX5CCND1CD1DCDCA7CEPT1CHI3L2CKAP2COBLL1DDX6DIP2CDNAJB14E2F8EIF4A2GINS1GPSM2HELLSHMGB1IAH1IFI16IGF2BP3KCTD20KIAA1551LILRA4LOC100190986LOC105379173LRRC16AMBNL1MCM4NUCKS1NUF2PBKPCNAPEG10PMAIP1PRPS2PRR11RASSF6RBM15RBM25RC3H1SEC22BSGPP1SRSF6TMPOTMPRSS3TOP2AUBE2BUHMK1XAF1ZCCHC2ZNF107ZNF652ASB12CBARPCYR61EGFRHOTTIPLOC101930115///VWA3ALRRC25P3H2SAMD15SNHG17///SNORA71BSPATA24TCP11L2TCTE3WHAMMP2ZNF548
Genes (63): ANP32E, ASB12, BUB1, CARMIL1, CBARP, CBX5, CCN1, CCND1, CD1D, CDCA7, CEPT1, CHI3L2, CKAP2, COBLL1, DDX6, DIP2C, DNAJB14, DYNLT2, E2F8, EGFR, EIF4A2, GINS1, GPSM2, HELLS, HMGB1, IAH1, IFI16, IGF2BP3, KCTD20, LILRA4, LRRC25, MBNL1, MCM4, NUCKS1, NUF2, P3H2, PBK, PCNA, PEG10, PMAIP1, PRPS2, PRR11, RASSF6, RBM15, RBM25, RC3H1, RESF1, SAMD15, SEC22B, SGPP1, SPATA24, SRSF6, TCP11L2, TMPO, TMPRSS3, TOP2A, UBE2B, UHMK1, XAF1, ZCCHC2, ZNF107, ZNF548, ZNF652
